Gene lists read by software from the paper's tables and supplementary files (Rummagene). Names were converted to human gene symbols, whatever the organism studied; row order is not kept.

Genes (5): BCAT2 PARP14 POU2AF1 TMEM154 UBASH3A
Column: pathogens-13-00830.nxml-Table_2-Gene_Name

Paper: PMC11510762
